Paper: PMC9279502
Gene lists read by software from the paper's tables and supplementary files (Rummagene). Names were converted to human gene symbols, whatever the organism studied; row order is not kept.

Column: 41467_2022_31769_MOESM6_ESM.xlsx-Fig_S9A-names
Genes (673): FABP5, IL7R, DDX24, NFKBIZ, CD7, F2R, ITK, TMSB10, CHORDC1, SLC25A5, CNBP, LTA, GZMM, PRDX2, SNX9, XBP1, PSMB9, ARHGDIA, CARD16, PLEK, VDAC2, ATP5F1B, KLRD1, EMP3, TNFRSF18, AKR1B1, HMGB2, CDC42, JMJD6, IGFLR1, CYBA, EIF4A2, THADA, CKS2, H4C3, MAGOH, RABAC1, WDR1, CTSC, CAP1, MBP, S100A4, CD40LG, NR3C1, PNISR, SLC3A2, DNPH1, CALM1, FCMR, IL2RA, PTTG1, TNFRSF4, MARCKSL1, OAT, DDIT4, YBX1, RNASET2, TUBA4A, BCL2, CNST, HNRNPDL, FAU, GNB2, JUN, VCP, MRPL18, FLT3LG, RBM39, TNIK, FCRL6, CKAP2, SPOCK2, LDHB, CIAO2B, EEIG1, VOPP1, TUBA1B, NCOR1, CCT2, CCR6, IFIT2, PPP1R18, RBM4, DEDD2, CCDC50, B2M, DUSP1, GLUD1, SYNGR2, SF3A2, CLEC2B, SMCO4, CD44, RORA, TUBA1A, RAB2A, JUNB, PDCD7, DDX6, ICAM3, EMD, ZC3HAV1, CCL3, FKBP4, LEPROTL1, POLR2L, CNN2, CD83, THEM4, NFKBIA, AKNA, IRS2, NCF4, EIF5, HNRNPF, TRMT112, FURIN, TUBA1C, ISG15, DNAJB6, PPP1R10, RNF7, ARPC3, FOS, ATP6V1G1, MAP3K8, SNRPG, ARMH1, IFNGR1, PAF1, PPP1R16B, ZFAND2A, USP11, COPE, ANKRD12, RACK1, ATP6V0C, RAB11A, SRSF2, PHLDA1, GADD45A, PTPN13, OPTN, THEMIS, FGFBP2, BPGM, GPR132, SESN2, CDC42EP3, MOB1A, ODC1, SP100, CFAP36, TRAF1, P2RY10, SERTAD1, DRAP1, ISG20L2, ZFYVE28, CXCR4, ICAM2, SS18L2, CTSB, FKBP8, EIF3E, TERF2IP, TBX21, MAP1LC3B, PHLDA2, GEM, ZFP36, PDCL3, DNAJC1, NFE2L2, TNFRSF25, GSTP1, KLRB1, USP36, XCL2, GNG2, ETV6, BIN2, RAP1B, TNFAIP8, SUPT4H1, NPDC1, CDC14A, SLAMF7, UBE2L6, ADRM1, MIDN, CD48, CD37, ATP1B3, HNRNPLL, SLC25A3, AKIRIN1, CTLA4, STMN1, ARHGDIB, PGM2L1, LSP1, EIF1AX, TNFRSF1B, SDF2L1, ARF4, RAN, PIK3R1, NRBP1, YWHAZ, SRSF5, HINT1, ITGB7, CCL4L2, NHERF1, ATF3, WBP11, OXNAD1, FAM177A1, CMC1, DR1, STRAP, MAL, LSM8, RNF149, CASP4, PARP8, BTLA, CRIP1, OASL, SLC1A5, NASP, CST7, TUBB2A, DGKA, CD3G, RAB5IF, NKG7, RAB5C, RHOF, S100A10, CD5, ENC1, CALM2, PSME1, APMAP, PA2G4, RGS2, CD74, ANXA6, SLC2A3, WNK1, MSN, CD3E, ARRB2, LYST, SLAMF1, CCSER2, AMD1, DNAJA1, AOAH, CD200, AREG, UBE2A, LGALS3, MYL12A, XCL1, CDKN1A, GPBP1, SCML1, SUB1, TCF7, CTSA, LAYN, PSMA7, LIMA1, CSTB, SPN, CAPN2, SNRPD2, COX4I1, BAG1, KLRG1, TGFB1, TNFSF13B, SARAF, NDFIP2, SUN2, YPEL5, DAZAP2, UBB, RGS1, TOMM7, SQSTM1, TC2N, SERPINH1, NINJ1, CCL4, PIM1, PTGES3, GZMB, MCOLN2, ARL6IP5, AHSA1, PPDPF, PRDX1, CNIH1, SF3B4, CCL5, COTL1, TOX2, DUSP4, INSIG1, PLAAT3, ARHGAP15, TYROBP, RAB11FIP1, HCST, HERPUD1, CCR7, TIPARP, NOP56, SESN1, PKM, PAIP1, DDIT3, ITM2C, ACTG1, ODF2L, PRF1, UBE2S, PTMA, CCL20, TSEN34, RNF213, EEF1A1, ETV7, C1orf21, RSL24D1, IDI1, EIF3H, HNRNPUL1, SRSF7, KPNA2, ADK, UCP2, PIM2, APOBEC3G, ICOS, CIRBP, DNTTIP2, SHISA5, LIME1, GIMAP4, ZFP36L1, ZEB2, RBM8A, GUK1, DKK3, PITHD1, CFL1, AHNAK, NEU1, SF3B2, NUCB2, POLR2A, NUDC, ARF1, PYHIN1, GLIPR2, LIMS1, BIRC3, SH3BGRL3, RBPJ, RBM42, PDIA3, DNAJB1, CEMIP2, GNA15, JMY, LRRFIP1, TPT1, TMSB4X, TANK, PSMB8, TMEM59, AHR, EVL, PABPC1, HAPLN3, SATB1, NELL2, MCL1, ANXA1, RGCC, PLP2, STING1, ORAI1, GOLPH3, RUNX3, CD99, SERINC5, LTB, MATK, RALGAPA1, SAMD3, LGALS1, HTATIP2, TUBB4B, CXCR6, METRNL, STK4, EIF4A3, GNAS, FOXP3, SLC38A1, TMEM123, IKZF2, IRF1, PPA1, NABP1, EMC4, EEF1B2, SOD2, BCAS2, NDUFV2, TIGIT, IL6R, LEF1, TENT5C, HERPUD2, MAT2A, ID2, ENTPD1, SRP19, TECR, NDFIP1, CCR8, PNRC1, CALR, TTC39C, CD55, TSEN54, UPP1, CORO1A, PPP1R2, BUB3, LYAR, CMTM6, EEF1G, REEP3, SLA2, SOCS3, RALY, PPP1CC, PTPRCAP, S100A6, FKBP1A, PEBP1, MYADM, CD2, INPP5F, KMT2E, TAPBP, C12orf75, CHCHD2, ADRB2, CMTM8, DEK, FAAH2, IER2, HIGD2A, SEC11C, LCK, CXCL13, PFDN5, NAA50, SELENOW, GGA2, JPT1, CASP3, PIK3IP1, SNU13, TMF1, ARPC5L, SBDS, SELL, RNF125, FAM107B, OAZ1, GRSF1, SH2D1A, ID3, GZMH, MYH9, MED10, LY6E, STAM, DOK2, LCP1, UBC, TNFSF14, DHRS7, TSHZ2, CD6, NUCLEOLIN, ICA1, RBM38, BUD31, NR4A3, CD52, BEX3, VAMP2, TAGAP, TXN, MYL12B, EFHD2, IFNG, ITGB2, HNRNPAB, IFRD1, NDUFS5, PGK1, TIFA, IFITM1, ANXA2, GIMAP7, CHST12, STAT3, BTN3A1, CLDND1, ATP5IF1, YWHAQ, GZMK, CLIC3, TRIM26, FXYD5, SAP18, SH3KBP1, TGFBR2, ZYX, CORO1B, SPON2, EZR, SRRT, DYNLL1, IDH2, PDE4B, NDUFA12, DSTN, AQP3, CD82, SGK1, PELI1, SLC7A5, BTN3A2, SELPLG, CCR4, SSB, FTL, SDCBP, HMGA1, LDHA, CD81, CLIC1, CPNE7, SOCS1, PRELID3B, STIP1, NFATC2, AP3S1, MRPL10, CCT6A, TRIR, VPS37B, PSMB1, SYNE1, CDK2AP2, ZBTB10, LAG3, WIPF1, CXCR3, ISG20, BRD2, SEC14L1, COMMD6, TNFSF8, EEF2, H3-3B, DUSP2, C9orf78, ARPC2, GPRIN3, APRT, STK10, IL6ST, GZMA, TIAM1, FLNA, VMP1, PLAAT4, APOBEC3H, TIMP1, CMC2, SAT1, HOPX, H2AZ1, TBC1D4, SESN3, TSPAN5, CAPZB, ANXA5, PFN1, EOMES, ZNF683, TNFSF9, MORF4L2, MAGEH1, CHN1, SYTL3, GADD45B, TRAT1, LITAF, ANKRD10, SELENOK, ACTR2, FBLN7, GADD45G, BATF, KLF6, BZW1, FKBP5, CAPZA1, HMGB1, GNLY, ADGRE5, SLF1, CTSW, CREM, CCT4, RGS10, NACA, ARHGEF1, IGFBP4, POMP, SLBP, ENSA, BBLN, ARPC1B, VIM, ZNF428, ABI3, SRRM1, CRTAM, GYG1, TRMO, LAT, SIRPG, PTP4A2, PASK, ZC3H12D, RHEB, JUND, GPX4, BIN1, GK, CCL3L1, GTF2B, IFITM2, MED30, CD27, REEP5, CACYBP

Column: 41467_2022_31769_MOESM6_ESM.xlsx-Fig_S9B-names
Genes (1791): MRPL16, LEF1, TRAF4, SASH3, JMY, TNFRSF18, LSP1, SEC61G, KLRB1, VPS28, SRSF8, ATP5MK, EIF3E, DPM2, SLC25A3, UQCRH, PLPP1, HINT2, CIAO2B, YBX1, GFOD1, CLSTN3, CYBC1, TNFAIP8, PSMC1, NFKB1, SSBP2, IFI35, IFRD1, TRAFD1, CD3E, YWHAB, IRF2BP2, NDUFA2, DUSP6, NAB1, UBE2I, SELENOW, TMEM258, PRXL2C, CAP1, PYCARD, PRDX3, CD2, OST4, DECR1, UBA52, RAB27A, BOLA3, YWHAQ, MAT2A, PDCD5, DRAP1, SELENOH, FMNL1, GBP2, LAP3, PPP1R15B, GTF2B, MRPL40, ACAA2, ATP6V1F, IFI16, HNRNPC, NUCKS1, SF3B4, TUBA1C, NPC2, COPS6, NBL1, ASB2, RNF213, EIF3L, DGUOK, LIMA1, NDEL1, BIRC2, FGFBP2, LYPD3, RNF19A, EAPP, AP2M1, NKAP, MIDEAS, DUSP1, CD52, MAP2K2, CORO1B, ZFP36L1, OPTN, UBB, MZT2B, NDUFS7, PPP1R12A, PPP2R1A, TSC22D1, SLC1A4, RACK1, LAT, ACOT7, FKBP4, KDELR2, RSBN1L, TMBIM4, ITM2A, MCL1, HIKESHI, MIS18BP1, GTF2A2, FGFR1OP2, TIGIT, COX7B, COMMD7, RASGRP2, HACD3, AZI2, C22orf39, SBDS, ARL4A, NXT1, MRPS34, KCNA3, PNRC1, PERP, RTN4, CPNE1, POLR2J, WHAMM, SAT1, PDCD4, DDX24, PKM, ORMDL2, TENT5C, STRAP, TOX2, ZBP1, PAFAH1B3, STAT1, SLC20A1, CA5B, NDFIP2, ATRAID, TAF7, SCP2, EIF1, CCDC59, RASAL3, SEPHS2, WDR54, TIMP1, RLIM, EIF2S2, CENPM, INPP5F, CISH, ARID5B, CRTAM, ID3, GNGT2, DNAJB4, ANKRD10, CDKN2A, PPP1R10, SPTY2D1, JAML, TXLNG, EXOSC9, CRY1, TCEA1, THRAP3, KIF20B, PPP1CB, PASK, TAGLN2, CD7, TWF2, DUSP23, NSMCE3, FAM53B, DTHD1, YIPF5, PAM, OFD1, CD74, LRBA, RNF115, MRFAP1L1, ROCK1, PTPRCAP, EEF1G, ICAM3, TECR, THEM4, KXD1, SRRT, GGCT, H1-2, POLR2G, RAB5A, KPNA2, DEF6, NDUFAB1, PPP1R18, PPP2R2B, STAT4, PRDM1, RBBP4, RORA, EIF4E, TSTD1, LMNB1, ISCA1, SIT1, SAMD9L, FABP5, CD63, MEA1, SLFN12L, PTGER4, GBP4, PPP6R1, CD109, CHCHD5, CDK17, GNLY, HNRNPA0, LEPROTL1, LRRC61, PPM1G, ZMAT5, RTF2, ERP29, IFI6, PLAC8, NDUFA1, LYST, ERN1, CHMP1A, CLTB, MMADHC, GPR137B, SLC2A8, BEX2, CCDC107, IGFBP3, VPS37B, CYTH4, LYAR, TGIF2, SPOCK2, PPP2R5C, DCP2, EIF4EBP1, FXYD7, ROMO1, SRP9, CSRNP1, DENND2D, ABHD5, NDUFAF3, CAST, MRPL51, NDUFA11, STMP1, PIK3R1, RNF139, ZNF10, RAC2, IL2RG, CBLB, TMEM14A, SERINC1, NDUFB3, PHLDB3, MCTS1, USB1, LMNA, RALGAPA1, PSMD7, XCL2, SORBS3, SKIL, LBR, ELOB, NDUFA13, IFITM2, NELFCD, POLR2I, IRS2, PSMC5, FAM177A1, CARHSP1, FAU, PRNP, RAB11B, CNPY3, DGKZ, TMEM109, CENPF, CLEC2B, ZFAND5, EIF2AK2, TRAPPC2B, ACTN4, POMP, MAD2L2, IER3, GALK1, JAK3, ARHGAP9, LITAF, GCH1, SPN, KLRG1, NAP1L4, ADORA2A, SUB1, DBNL, CD83, DTX3L, RBMS1, MRPL52, HK1, ATP5F1E, UBE2S, RBM38, TRAM1, ARPC2, NDUFS3, ANXA6, DOCK8, MPHOSPH8, PPP1R7, HMGN2, GGA1, RBCK1, UQCRQ, RAB1B, GFUS, EMD, RTF1, DDX21, MYD88, CCNT1, SAE1, CCL3, SLC27A2, GZMM, PPP1CA, ATP5F1A, ARHGEF1, LAMP1, CISD3, ANXA11, EIF5, POLR3GL, SESN1, PIN1, BTF3, JOSD2, UQCC2, CD38, JMJD4, PAXX, CAMK1, AHNAK, EIF3M, TAGAP, GZMK, FAM241A, ETV1, MKNK2, BTN3A1, IMPDH2, ARPC5, DCP1A, SHKBP1, BATF, GPX4, CCT5, TKT, PSMB6, ZNF683, NUCLEOLIN, THYN1, EIF2A, DENND10, WDR18, ETFB, YIPF3, ATP5MC1, VAMP5, B3GAT3, PHB1, PSMB3, ANKRD37, CXCL16, TTC39C, CDC42EP3, ALG13, ODC1, IFI27L2, LSM6, TNFRSF9, ZBTB10, TIFA, AATF, COMMD6, EPSTI1, SLC39A8, WNK1, MDH1, GNPTAB, ANAPC16, SMDT1, COTL1, ORMDL3, GATA3, PRDM2, RBIS, PDE4B, NAPA, NDUFB1, MDH2, TTC38, DENND4A, UCP2, KLF2, TANK, MICOS13, OAS3, RNPS1, GPR65, CORO1A, TTC3, SDCBP, PSME2, TRAF1, ERCC1, TC2N, CXCR4, TSC22D3, SELENOK, EVL, CKAP2, NANS, PITPNB, UBE2L6, MYO1G, PNKD, HDDC2, SLBP, PARVG, CALM1, SMARCB1, SNRPG, SAMD9, LRRFIP1, SLC38A1, UBXN4, SFPQ, TNFSF10, GNL3, GPR174, CHORDC1, EIF1AX, ISOC2, PCBD1, ARL8B, FIBP, COX6C, PAF1, NRBF2, ZDHHC24, PREP, NCR1, COX7A2, TYMP, TERF2IP, BTG1, RAB8A, S100A10, GNG5, SH3BP1, UQCR11, TMEM154, TRABD, LY6E, SPCS1, PFDN5, DNAJC7, CCNB1IP1, YWHAZ, HCFC1R1, HEXIM1, TMUB1, MED29, STOML2, TGFB1, LSM14A, SMARCE1, TMED9, TMCO1, ATP5IF1, NFKBID, PTTG1, PTK2B, KLF3, SEMA4D, NGDN, HMGN3, RHBDD2, COX7C, MYO7A, PDE7B, ARPC4, TRAF3IP3, ACTG1, ZFP36L2, CTSD, BAIAP2, NDUFS6, ATP5MC2, CNN2, CHD2, PTPRC, TPM3, JAKMIP1, COX6B1, ELL, COX5A, CHCHD7, SUMO2, AKIRIN2, PIK3AP1, RBM17, TMEM120A, FAM53C, PDCD1, UBE2A, MRPL33, ABI3, CD244, TNFSF14, DBI, ANP32A, TIMM8B, GRPEL1, BCL3, PCMT1, GNL1, GAPDH, TUBA1B, HMGN1, BCLAF1, CSNK2B, SLTM, CALR, PTGER2, BIRC3, GPBP1, EIF6, ZFAND2A, SNRPC, DNAJB6, COMMD4, SLC2A3, SMC4, POLR2E, USP53, BLVRB, PPP5C, CNIH4, TSPYL2, IL16, UBE2F, EEF2, SP110, WAS, PSENEN, SLC38A2, CCDC50, CCL20, KCNK5, CYRIB, VCAM1, GNAI2, SERP1, ERRFI1, PECAM1, CHCHD1, RNF187, PET100, GEM, WDR74, U2SURP, ATP5PB, STX11, TAX1BP1, CCL3L1, FIP1L1, UXT, DYNLT3, RAB24, MRPL11, ITGB1BP1, ATP5MC3, KDELR1, MCUB, HECA, CD3G, TUBA1A, ATP5MF, KLRD1, TOMM20, DR1, ATP6V0B, COX5B, TRAPPC1, ANKRD28, TRMT112, SMIM7, CLDND1, EPS8L2, ANAPC11, PGAM1, PTPN7, HPSE, SDF4, HM13, CADM1, EIF4A2, NDUFA3, FUS, PCED1B, RNF167, CTLA4, PDAP1, GNB2, ISG20, APEH, CD200R1, CAMLG, DTX2, C11orf98, FARSA, ARPC3, S100A6, CHN1, SMCHD1, MRPS12, PTPRA, RAB9A, CXCL13, GMDS, MYL12B, CSK, BHLHE40, DUSP5, CMC1, SMIM29, JUN, SRGAP3, WDR47, PSMB2, NSG1, ECHDC1, RELB, PRR7, PSTPIP1, AREG, IRF1, RELT, PDCL3, CDKN2D, HSH2D, PSMC3, CCT8, SELL, COX8A, CRELD2, ERH, TNS3, ATP2B1, PIM2, NUBP2, ANAPC15, ARL5B, KLF10, CIB1, YME1L1, RUVBL2, NKG7, C19orf53, ERF, HOXB2, TNF, TLN1, MRPL28, GET3, SQOR, ZDHHC12, IL6ST, GALNT2, IAH1, TCF25, DCUN1D5, NHP2, LSM7, SRGAP2, AHI1, DHX29, MYBL1, MRPS11, TMEM160, PDIA3, CCT6A, SRP14, CREBZF, RNF34, CD55, MATK, SEM1, ATP8B4, JMJD6, ELAVL1, NASP, ICAM2, PFDN6, NELL2, FKBP8, CD3D, KMT2E, MGAT1, HACD4, ACP5, MRPL54, SSR4, LAG3, PER1, CALCOCO2, UTS2, LAMTOR4, FDPS, HSBP1, TOB2, BTG2, P2RY8, AP3S1, SF3A1, CDKN2AIP, ZC3H12A, KGD4, ARHGEF3, ANKRD35, USP18, CEP15, OGFR, EEF1A1, SNRPE, SLAMF1, SNAP47, JTB, TP53BP2, ANXA1, AMD1, PPP2CA, GBP1, ODF2L, CXCR6, COPE, YBX3, ITGAE, APOBEC3C, FERMT3, LUZP1, EEF1D, NCF1, NR3C1, MYL6B, HNRNPA3, TRIM22, LYPLA1, POLR2A, DUSP4, MIF4GD, NDFIP1, PSMA5, DUSP14, GBP3, PHF1, ITGB2, UQCR10, IVNS1ABP, ATF4, NDUFA9, LTV1, XCL1, TXN2, EMP3, CDKN2C, PLAAT4, ITK, DDIT3, MITD1, SRSF3, HINT1, RGS16, TSEN15, PFKFB3, SNX17, ERO1B, SKP1, PAG1, DNAJA4, MIF, ATP1A1, BBLN, AGTRAP, CCR6, GOLGA7, RBM8A, CLTA, EIF1B, GPR25, PFN1, GZMA, GMNN, SERPINB1, RFC1, TAP1, MPDU1, KRTCAP2, CCPG1, CHST12, CTSW, EEIG1, ICOS, PHLDA1, HMOX1, ZNF296, GNG2, PDE3B, GYG1, BRD2, NOP16, CKS2, PRKCA, UBE2B, AURKAIP1, SNRNP40, NEU1, IKZF3, PSMC4, CCND2, ACOT9, PPIB, FOSB, THEMIS, IRF7, HNRNPLL, ENO1, CUEDC2, ARL4D, ETV3, SPINT2, H1-4, COA3, DCPS, ATF3, ENTPD1, ZC3HAV1, ATP5MG, ZCRB1, YPEL5, ITM2C, ITGA6, MCRIP1, TOP1, CD99, CUTA, CLEC2D, S100PBP, GADD45GIP1, SKAP1, PPIA, ITGA5, TRA2B, TIMMDC1, ZNF267, RNF7, STMN1, RBPJ, CCT3, BCAS2, SOD2, ABLIM1, CAPZB, RUNX1, ZAP70, AP2S1, MYO1E, GSTP1, CRTAP, PTGES3, ZNRF1, SLA2, SRSF2, BRK1, SF1, WSB1, IRF2, ARIH1, JUNB, RAB5IF, JMJD1C, TNFRSF25, ADK, DNTTIP2, CD27, PSMA3, RAB5C, RARA, CALM2, HSD17B10, PABPC1, KLHL18, G3BP2, UBASH3B, ATP5F1D, PTPN6, GABARAPL1, SYTL3, MAP3K8, THBS1, NFKB2, PTPN22, CRIP1, SKA2, REL, SLFN11, YARS1, SNRPB, OAS1, RASGEF1B, HBP1, ARPC5L, TMEM263, TNIP3, NIBAN1, CCL5, COX7A2L, ILF2, AK2, CENPK, SP100, NDUFB9, TPGS1, TMEM179B, PFDN2, DCXR, PRR13, NUTF2, SNRPD3, SLC7A5, NME2, METTL23, NAF1, MAX, CDC42, EIF4A3, PRDX5, LGALS9, ARHGDIA, CLNK, IMP3, RBKS, FOSL2, SMAD7, CDK6, BCL2A1, NEDD8, MEAF6, PLEKHF1, PLK3, TGOLN2, RAD21, IDH2, CTNNAL1, ALOX5AP, MVP, GLIPR1, SERPINB9, TMBIM6, RAB11FIP1, DDX46, ASXL2, AKR7A2, C1orf162, SSNA1, SNX5, AFAP1L2, ELL2, TPR, SCAMP2, EED, ATP5ME, MID1IP1, AHSA1, RIN3, NDUFB4, MGAT4A, PRF1, CHMP2A, TSSC4, FLT3LG, IER5L, DNAJA1, FKBP1A, VAMP8, BLOC1S1, ARLN, SF3A2, MRPL13, RANBP2, BANF1, ATOX1, SNRPD1, TRMT10C, DNAJB14, RSL24D1, RNASEH2B, ACTB, SOCS3, SSBP1, HMGB1, COPS9, PPP4C, FXYD5, CCR1, ANKH, MRPL20, PCBP2, FIS1, GADD45G, NAP1L1, MAFF, BAMBI, LSM10, LAIR2, DCAF7, CHMP4A, NHERF1, YIF1B, ALDOA, CCDC32, PAK2, MYL12A, CREM, BOLA2-SMG1P6, ZNF428, CCNH, RABAC1, PTMS, XBP1, GSTM4, SGK1, ARPC1B, GADD45B, HMGA1, APRT, NDUFA12, SPAG7, HNRNPU, PUF60, SF3B6, PTMA, SLC25A11, REX1BD, TEX264, ATP5PD, ITM2B, MZB1, ATP6V1E1, SH3BGRL, HMGB2, GPR35, F2R, FAM107B, GABARAP, NUFIP2, NDUFS8, NINJ1, SYNE1, PDHB, LSR, NICOL1, SFMBT2, OAT, TNFRSF1B, CDK2AP2, RBBP6, IER2, CCDC167, NOLC1, CRYBG1, SELPLG, TAPBP, TSC22D4, CCNDBP1, CAPG, PARP1, PLAUR, GGA2, TSPO, TIAM1, TCIRG1, B2M, DESI1, SARAF, CFL1, NUBP1, IER5, BZW1, ULBP2, SDHC, NUCB1, METTL21A, SQSTM1, NOP53, COX16, UBE2E3, CBX3, RCAN3, ZNHIT1, ATP6V0D1, MIIP, CD48, SERINC5, NEMF, PYHIN1, NAA38, C12orf75, RABGAP1L, TRAT1, SMCO4, EHD1, TSG101, DSE, AUTS2, MICOS10, AIP, MRPL18, TESC, UPF3A, NXF1, BORCS6, TMEM71, FTH1, UBE2L3, PSMG2, UBC, ANK3, TIMM13, CCR7, STAMBP, IFI44L, SOD1, DDRGK1, PRELID1, PPP1R15A, ERLEC1, BPGM, NDUFB2, PSMD4, GIMAP4, MAPK13, CCDC12, KDM6B, SCAMP3, SCNM1, H2AZ1, TXNIP, PRRG4, LAMTOR2, ATP6V0E1, PSMA7, AKAP5, PSMD8, LDHA, RHOC, TRIM69, CDC37, MGAT5, NDUFA8, SLC25A4, LAYN, ALKBH7, GIMAP7, SRI, MPG, CIAO2A, PRDX1, WBP11, MYO1F, MRPL57, MRPS18C, INPP4B, CD247, SH3GLB1, GSTO1, ACP1, ARID5A, LSM8, AOAH, LAT2, KIR2DL4, RCSD1, CCDC124, BTN3A2, ZNF331, CNPPD1, STYXL1, PARP9, PPM1M, ENC1, PTP4A1, FSCN1, PNP, CST7, UAP1, SH2D1A, URM1, MRPL36, NUDT21, NRDC, SCAND1, EOMES, ETF1, TSPAN5, RALY, EML4, PBXIP1, C12orf57, GMFG, LAPTM5, PFKP, SLC25A5, EBPL, NFE2L2, ZBED2, SNRPF, RIC8A, PGLS, CARS1, PPDPF, VMP1, SH3BGRL3, ADGRG1, CCDC69, DNAJC15, SYNRG, EMC6, RHOB, TMSB10, AKIRIN1, EPOR, COPZ1, SERF2, ATP5PF, PRKCH, PHLDA2, IDS, ATP5MJ, SUMO3, SRSF11, ANXA5, VCF1, PTPA, MAP4K1, NDUFC2, OASL, TALDO1, H2AC19, TUBA4A, CNDP2, PSMB1, UFD1, BAZ1A, HIGD2A, NDRG1, ECHS1, SEC11A, ENSA, POLR1H, HELB, CHD1, NUDT22, GPI, GLS, ATP5F1C, LPAR2, TUBB2A, RER1, INTS6, ARF5, SRSF5, NR4A3, EIF4A1, CYSTM1, SRP19, TRAPPC2L, AKR1B1, PRMT9, FASLG, STK17A, NUDC, LSM2, CRIPT, NOP10, TBPL1, FKBP11, TUBB4B, ISG15, RAD23A, JUND, CLSPN, CD44, CPNE7, COX17, MPST, PYURF, S1PR1, AQP3, DOCK10, LIMS1, SH2D2A, STAMBPL1, SH2D3A, TYMS, CAMK4, PHPT1, HNRNPF, PDCD6, HPRT1, PLP2, VIM, DEK, DHRS3, METTL26, DDOST, GPR183, RSAD2, DHRS7, REEP5, LMAN2, SPATS2L, BAG3, MIEN1, MRPL10, S100A11, NUDT4, CTSC, RHOA, TMEM123, CASP1, IFNGR1, RNF11, CYCS, SIRPG, NFKBIA, RPA3, BEX4, C11orf58, PLIN2, WASHC1, TTC19, CCL4L2, CHLSN, NBPF26, SYPL1, BST2, SUMO1, DNAJB1, TNFSF9, IL23A, PEBP1, SOCS1, COX6A1, PLAAT3, MORF4L2, XRCC5, IFNG, ZMAT2, ATP6V0C, TMPO, RGCC, LGALS3, MBNL2, CCNI, PITHD1, PPP4R2, EIF4B, SFXN1, PSMA1, DAZAP2, NT5C, FOXP1, SC5D, TPT1, H4C3, SAP18, PIM3, SHFL, NCOR2, ARRDC2, APBB1IP, RSL1D1, TRIR, CALM3, GBP5, CDC42SE1, AHR, NDUFC1, ECH1, CLINT1, MAT2B, UBE2V1, BUB3, DNPH1, UPP1, CFLAR, NDUFA6, NDUFB10, NUP58, TAMALIN, ARL6IP5, CDKN1A, FAM3C, DNAJB9, GZMH, MTLN, TBC1D10C, HCST, CHMP5, IPCEF1, DDX5, EEF1B2, SRSF7, PAPOLA, NDUFB8, RALA, NOP56, RRP12, CD2BP2, ETNK1, TRIM26, CDC123, UBL7, GSPT1, LRP10, YWHAH, NCOR1, CEBPZOS, BNIP3, ZBTB38, MRPS21, RAC1, GALM, DDX3X, HNRNPAB, CSTB, HCLS1, TPI1, CITED2, ISG20L2, MIDN, PSME1, ZFP36, CMTM8, ZNF706, CCNL1, PAIP1, SYT11, MRPS16, TIMM17B, FKBP5, UBE2D3, ITGB7, GPS1, PDZD11, NDUFB7, ZEB2, TTC24, LCK, MX1, ITGAL, SNX6, ECI2, NPM1, FOS, VOPP1, PDIA6, APOL6, TCF7, CASP4, WARS1, KLF6, MAP1LC3B, HOPX, PLEK, CYC1, CCL4, OXLD1, TRA2A, NUDT1, SMIM3, KLF5, SMC3, NACA, TTC1, WTAP, NUSAP1, TSPYL1, THUMPD2, SSU72, VTI1B, MYH9, MAPK1IP1L, ELF1, CDKN1B, FAM174C, APMAP, EIF4G2, MACROH2A1, CDC14A, TNFAIP3, DCTN2, NR4A1, UBL5, SAMSN1, TSHZ2, INSIG1, USP36, ETV7, GPSM3, H2AX, GUK1, BACH2, TBCA, PSMB8, TBCB, TXNDC17, CKLF, WDR1, CD69, RNASEK, RASD1, MSC, TPX2, LCP2, IL27RA, FBL, RNF125, IDI1, ARL3, CYB561D2, BANP, SATB1, CCDC28A, RNF149, SCPEP1, ARF4, IGFLR1, CHMP1B, DNAJC8, COPB2, EWSR1, UQCRC1, CIAO1, GZMB, LTB, RNF138, TSPAN14, SETD2, EIF2S3, MYLIP, PSMA6, BCAP31, RHOH, EZR, GOLIM4, DUSP10, PDCD10, RSRP1, DUSP2, BAX, H2AZ2, NR4A2, PSMB10, LAMTOR1, MRPL47, LDLRAD4, SERTAD1, GTF3C6, TAOK3, ACTR3, ARHGAP30, MAGEH1, PNKP, TMEM140, IDH3G, PARP14, PPP3CC, NR1H2, LAMTOR5, RBX1, C19orf25, NMI, KLRC3, NABP1, SNX9, ADGRE5, IQGAP1, SPPL2A, PSMA4, BSG, RANBP1, CTSB, HAVCR2, KIR2DL3, SLC75A1, ADRM1, SHISA5, IFITM1, ICAM1, CELF2, SECISBP2L, TAF4B, LRPAP1, PBX4, PIH1D1, DYNLRB1, SLC25A6, ID1, H3-3B, BIN1, MPV17, RHEBL1, NUDT5, CD8B, CYTIP, VPS25, COA6, TSLIG1, RBM42, TOMM7, COMT, P2RY10, FXYD2, SLC3A2, TMEM223, EDARADD, TOB1, PARK7, PLEKHB2, EXOSC1, R3HDM1, SYNGR2, SH3KBP1, TMA7, CUL5, SLA, TADA3, CLIC1, POLD4, ELOVL5, ARHGAP25, ATP1B1, POLR1F, GSDMD, NINJ2, EIF3D, WDR83OS, RANGRF, CYBA, SNAP23, RNF181, HOOK2, GNA15, CD82, PPID, MCM5, APOBEC3H, IFITM10, EGR1, CSF1, FBXO6, MPZL3, XAF1, BCL2L11, SARNP, PLSCR1, CD28, TRAF5, ARHGAP15, C1D, CENPX, BARD1, HNRNPUL1, SDF2L1, HSD17B7, MRPL41, SP140, CTH, SLC1A5, SNRNP70, PSMD13, A1BG, ABHD3, LIMD2, MPHOSPH9, CLIC3, PSD4, ADSS2, CACYBP, SLF1, OTUB1, MARCKSL1, KRT86, DCTN3, IL32, OAZ1, DAD1, INPP1, GTF3C1, TMSB4X, CEMIP2, EDF1, SGMS1, OAS2, ATP6V0E2, THAP2, PSMB9, PSMF1, PARP8, GCNT1, TSC22D2, TBC1D4, HP1BP3, IRAG2, TIPARP, MYADM, FUT8, SORL1, CD8A, H2AJ, CD70, EID1, MYC, PTPN18, TOX, MYL6, SLC12A7, SRGN, GIMAP1, CTSA, ADH5, SAR1A, HMGCS1, CCSER2, NFKBIZ, SNRPD2, STX5, VDAC2, ETFA, NABP2, CARD16, NDUFS2, IL7R, ACAP1, GPCPD1, CNBP, APOBEC3G, PRKAG1, GLA, CBR1, CYTH1, CLK1, BCAS4
